Paper: PMC4030454
Source: Rummagene, which extracts columns of genes from supplementary tables. Genes are given as human symbols even where the study used another organism, and not in the table's order.

Column: mbo003141841st1.docx-0-Up-regulated
Caption: ISG list was developed from genes induced at more than one time point (see **Table S1**)  Consensus Calu3 type I IFN-stimulated genes. Included genes have expression >1.5 log2 fold change over mock at more than one time point after type I IFN treatment. Unannotated genes are not included in graphical depictions. Other genes grouped by log2 fold change in H5N1-VN1203 as follows: upregulated (>0.75), minimal stimulation (0.75 to −0.75), and downregulated (<−0.75). Italicized genes are downregulated in MERS-CoV  Table S1, DOCX file, 0.1 MB
Genes (34): ACTN2, BATF2, BST2, CLTRN, CSAG1, CSAG2, CSAG3, CXCL10, CXCL11, DHX58, GBP4, HSPB9, IDO1, IFI27, IFI44L, IFIH1, IFIT2, IFITM1, IRF1, IRF9, MT1B, MT2A, MX1, MX2, OAS2, OASL, REC8, RSAD2, SYNPO2, TAGAP, TENT5A, TNFSF13B, USP18, ZBP1

Column: mbo003141841st1.docx-0-Minimally_stimulated
Genes (31): ADAR, APOL3, CD68, EIF2AK2, GBP5, HERC5, HSH2D, IFI35, IFI44, IFIT1, IFIT3, IFIT5, IFITM2, IFITM3, IRF7, ISG15, LAMP3, LAP3, LGALS9, MYD88, PARP9, PNPT1, RASGRP3, SAMHD1, TAP1, TDRD7, TRIM22, UBE2L6, XAF1, ZC3HAV1, ZCCHC2

Column: mbo003141841st1.docx-0-Down-regulated
Genes (45): ACE2, APOBEC3G, APOL6, BCL2L14, BTC, CASP1, CFB, CFH, CFHR1, CFHR3, DTX3L, EPSTI1, ETV7, GBP1, GMPR, HERC6, HLA-F, IFI16, IL4I1, ISG20, LMO2, MLKL, NMI, OAS1, OAS3, PARP12, PIK3AP1, RIGI, RTP4, SAMD9, SAMD9L, SERPING1, SLC15A3, SP110, STAT1, STAT2, TLR3, TMEM140, TRANK1, TRIM14, TRIM21, TRIM38, UBA7, UBQLNL, ZNFX1
